Source: Rummagene, which extracts columns of genes from supplementary tables. Genes are given as human symbols even where the study used another organism, and not in the table's order.

Genes (1058): GNA13, ZNF687, TIRAP, ZNF558, G3BP1, TRAP1, SAR1B, DRD1, TEX9, SOX4, TOM1L1, SLC35A4, DCLK2, ALDOC, CKAP2, TRIM2, TCF7L2, DHX37, BIRC2, CACYBP, ZNF146, CLEC3B, SCAND1, MCM4, KAT6A, STK11, PPP1CB, CCDC80, CPSF6, ZNF821, FBXO46, PUSL1, LNX2, ITGB1, ECSIT, ATXN7L3, AARS1, SSX2IP, ACAD11, RAI1, NFKBID, CASP4, SRM, VEZF1, RHOBTB3, CREBRF, PPFIA4, IL2RA, NRG1, TGIF2, PPP1R9B, CAMKK1, DNAH14, ELOA, ENSA, MDGA1, ATP8B1, EPB41L2, KRTAP5-1, KLK10, CLRN2, NFKB1, HS3ST5, PLSCR3, IK, SLC26A2, RGS19, ANP32E, PPP1R12B, TMEM165, SOBP, STX4, DNAJB13, RPSA, LAG3, ARRB2, MAN1A2, SNX5, NDUFA7, BAZ2B, NAALAD2, ENDOV, HDGFL2, GTF2E1, CPA4, ESRRA, LSP1, KLHL2, RDH10, ALPK3, HPS4, TMEM63C, KPNA2, SP1, RAPGEF5, GTF2A2, RSPO1, CCAR2, TMEM64, IRX3, ASPM, WDR20, ATP1A1, BTNL8, CIBAR1, ACVR1, ZNF366, LONP1, RHOA, USP2, RGS5, BEST3, FEV, HDAC4, IL15, CMIP, NR5A2, GJC1, TRIM56, NPM2, KIF6, COL12A1, BBS2, NRXN3, DNAJC7, HSPA8, ACTRT3, KLRD1, ST8SIA2, CHPF, IGF1R, MED7, AJAP1, RAB6B, KLF3, CEP112, LGALS3BP, PLCL1, CSDE1, FBLL1, ANKRD11, CXCR5, BOLL, MYG1, MAP2, ZFPM2, CD27, TPM4, TCF4, SMIM5, CTSB, ECT2, STXBP6, BNIP2, ZNF585A, SH2D3C, OR2J1, HHAT, PTPN3, ADGRG1, CALD1, BANF1, FAM107A, EIF4A3, RNF34, TRPS1, PPP2R2B, CDH20, PIK3R1, MYO5C, COBL, KCNJ16, ZNF432, MATR3, RBMXL2, RARA, CYYR1, BDKRB2, P2RY12, CXXC5, ABAT, PRKCG, P2RX6, STRA6, MAP2K5, MAD1L1, MYOCOS, CSDC2, KLHL8, COA1, SYT5, VCPKMT, HSD17B2, TRABD2A, WDR55, DIAPH1, CDIPT, N4BP3, SLFN12L, PRLHR, MPDZ, SASH1, KLHL26, COMT, GRWD1, RDH13, KITLG, PHF5A, CETN3, SLC3A2, MMP25, SCGB2B2, CHD1, FGF19, YPEL4, NDUFA9, TBC1D5, COPZ1, ASCL5, CLDN23, PLK5, NRXN1, MATK, RNASET2, ZMYND11, CCNY, POGK, TPP1, ITSN2, PPP1R15B, CYP26B1, HDAC11, PPM1D, GTF2F1, DNAJB8, ACSL1, DHX58, RCHY1, HOMER3, ITGB8, HYAL2, TGM2, PROS1, IMPA1, CITED2, ZNF800, PLXNA4, SLC52A1, ROBO3, RNF43, PRKAR2A, GABRB3, LCP1, ZNF267, TYR, ZNF200, ITGAL, KIRREL3, NTN5, G3BP2, RPS6KA1, ITGA5, CNTN2, NECAB1, LONRF1, PSMD2, CANX, EEA1, RSBN1L, RBM47, KDM5B, INTS13, RAP2B, FGGY, KRT8, RPL17, PDE7A, RDX, QRICH1, ALG12, KLF13, TXNDC16, PRPF18, GPAT4, UGDH, GET3, GNAO1, TRMU, TIMM10, TAF4B, PRKAR1A, ABHD14A, MYADM, NUP43, TFG, CECR2, TAF1B, BMP10, GSDMD, LRRC2, UBE2K, GPX3, CRYZ, ZP3, LRTOMT, FLAD1, IL7R, ABCG4, CHST5, TLCD3A, TRIM3, MRM1, BFAR, BRSK2, FBRS, POPDC3, CEP57, WDR74, BPIFC, SEC11A, ZNF26, TOP1, TAOK3, SEPHS2, INPP5E, SLC29A2, ATXN7, GHRHR, PSMG4, RASGEF1A, COL10A1, GSE1, DLG2, NBR1, UTP18, DSC2, LRRC4C, VGLL4, ADAMTSL4, GABRA1, ADM2, CHST11, GMEB2, MAP3K11, SLC8A1, FBXL19, CYP26A1, ING5, EIF4A2, C1QTNF1, IFI35, FBXO42, NFIB, TRIM5, WRAP53, LNX1, PJVK, MKRN1, CLCA2, ATM, TUBA1B, PLEKHO1, SIRT1, CERS4, LINGO1, FRS3, POLE2, STING1, THRA, DNASE1, ZNF32, ISLR2, MAZ, VWC2, UBTF, SPATS2L, SYNE1, PBRM1, SLFN5, SAMD4B, ERVFRD-1, ZBED4, NFS1, CCDC112, MYBPC1, MIS18BP1, GSTM4, ADAMTS3, VAMP1, DYNC1LI2, HSD17B13, BTNL9, TRA2A, CIB2, SLC19A2, RNPC3, MEF2C, RBFOX1, CNR1, VPS36, GHRL, LZTS2, POLR3C, PLAGL1, TMED3, RPS10, TGIF1, ETV3, NOS1, GPBP1, USP48, APEH, FEM1B, PHLDA1, C6, ADGRE3, GPC1, RPN1, ALDH3B2, KCNJ12, PLEKHA3, ZBTB20, MFSD6, STK36, TMOD3, ACACB, BUD31, TAFA2, IMPDH2, FBN3, KIAA0319L, PRR5, VIPR2, NUFIP1, AMIGO2, TMEM106B, RPL18A, ANK3, SYMPK, DHRS9, ADCY7, WIPI2, HADH, PCCA, GCH1, SLC25A17, EXTL2, ARVCF, CHRNA3, ZSCAN30, ANKS1B, SIDT2, TMEM243, SLC16A14, HRCT1, MOB3C, FBXL17, ESCO1, NAV1, RBBP8, MOCS2, THSD7B, SMC5, UBE2L5, ZNF747, TCF20, SLC35H1, CRYZL1, SERPINB6, ZFYVE9, RAD21, RASEF, DNAH9, H3-3B, MRPL18, SATB1, CFAP20DC, TFEB, WDR1, NADSYN1, ZNF311, MRPL34, PTPRM, TCFL5, UTS2B, FBXO9, CYTH1, LSM6, TMEM205, ABCB9, NECAP1, DDX19B, PCK1, GLRX2, ZSWIM8, MCCC1, VANGL1, NDRG2, ZNF724, PRMT2, ATP6V1A, LEKR1, BNC2, RAB5A, SIPA1L1, DNAJB11, RETREG2, NUDT4, PLEKHB2, UBE2S, SCYL1, ATP5F1A, STYX, EPHX2, LDLRAD4, JAGN1, TAPBPL, SYT16, EML1, RBM38, MAP1LC3B, SNRPN, CTNNA2, PIGF, WDR46, NFATC4, ETS2, HECTD2, NUP93, ANO2, PYHIN1, SYNPO, MSH2, ANO4, TXNL1, GFI1B, ARAP1, SETD2, EPAS1, CHMP2A, A1CF, CHSY3, GNG7, LEUTX, RIMKLB, PDZRN3, PIK3AP1, ABI3BP, CYFIP2, SLC6A1, SCAPER, ACYP2, LRMDA, NAA40, TMEM200C, TENT4A, UBE2D2, MSH6, ERCC1, FASTKD5, SLC6A4, TSTD2, DMTF1, CENPE, UBE2G1, IARS1, DDB1, OOSP2, GRINA, MTFR1L, POR, COL13A1, ATXN2, HACD3, SH3BP4, NIN, RAB30, NAT1, SRD5A3, VSX2, HSPB8, NKD1, MYO9B, SRRM2, TMEM128, ZFAND4, STK25, HSP90B1, SLC25A29, ARMC8, SLC25A19, DDR1, SLC27A6, PPP1R9A, HOXC11, LRRC8E, DDB2, SLCO1A2, ARL10, TOLLIP, GPR63, POLD3, EPS8, SYTL2, NSD2, PAXBP1, TYSND1, DNAJC28, ZNF433, EIF4ENIF1, CHRNB4, MLPH, DOK4, EVL, ATP6V1C2, OR2B11, SLC31A2, GAB1, AS3MT, CRHR2, MFAP5, SLC38A2, KCNJ15, EEF2, ISL1, HSPA5, RAPGEF2, SMARCA4, PTPRJ, CUL3, VDAC2, ADTRP, FCER2, PLEKHF2, MEPCE, NPY1R, KCTD3, SRPK1, MLIP, CLDN4, PTCH1, ARHGEF7, AXDND1, SSRP1, BTG3, RPP14, C8orf34, TXNRD2, SLC38A4, TSC22D2, CNOT4, ERO1A, N4BP1, DBP, KRAS, MKNK2, DRC12, ACER3, POLE4, IRF6, EGFL7, PSKH1, IFI27, BCL11A, SLC16A7, SNRNP40, UBE2L6, TBCEL, ZNF514, PEX5L, MRFAP1, SLC41A3, CTSF, EPB41L1, BHLHE22, ERMP1, NDST4, TMEM183A, CEP68, PRDM6, OR4D10, USP36, C6orf89, SOHLH2, TCF21, NEIL2, TRMO, CFAP69, NAPRT, LRRC8D, CDH5, TAOK2, PHAX, GM2A, S1PR2, EIF4G3, INIP, SLC4A3, DNAJB5, CADPS, PFN2, CAPN12, HSPBP1, EDNRB, HINFP, ACTC1, RHBDD1, CCDC14, CRISPLD2, CXCR6, CLIP3, TMEM14C, UBE2M, MNS1, CUL4A, JADE2, AUTS2, TPD52L3, ANXA6, OR7C1, DYNC2H1, GATA6, EFNB2, CDON, DNAJB6, PTPRE, GRIK4, SPRED2, TIGD2, RSPH3, EBF2, LENG8, ZNF672, AMDHD1, LTB4R, CFL1, RBM17, OTULIN, SLFNL1, ZP2, C12orf57, TTLL12, DCPH1, SOAT1, TRPV3, EOGT, APOC4, ZNF503, MAVS, DOCK5, ZFP36L1, RNF19A, RIGI, ZSCAN23, SNX33, TRNT1, FAM3C, SCNN1A, ZNF677, IKZF3, HTR4, SLC38A10, KPNA3, FYCO1, VWCE, RNF6, PIAS2, HRH2, ZBTB4, MPP7, SERINC2, KMT2E, ARID1B, PDE3B, ZFP36, PDE4B, CCR4, NWD1, NRBP1, ANKHD1, SLC2A11, RPL37A, GLIS2, OXR1, PTGES3, S100A2, PPP1R12A, PPP1CC, AHSP, PLCL2, UBE2C, P2RY2, SLITRK3, UNC79, SRA1, ANXA2, MLXIP, MCM7, SSUH2, RANBP3L, PAX9, ADAMTSL1, OR52A1, WDR45B, MCM9, TLX1, CTBP1, POGLUT3, CHST4, DTNA, SLC2A14, TMEM132D, NPY, NPC1, MYZAP, HOXB4, CBFA2T2, OLIG2, NAPEPLD, SPAAR, SCOC, INTS11, DCLRE1C, WDR59, SCAF11, SEMA4D, AGPAT3, OR10H1, CCN6, LTBP2, NINJ2, SLC22A7, ZDHHC21, SPMAP2, NR2E3, LEF1, RIPOR3, USP25, GULP1, RGMB, HPR, FAM90A1, MIB2, ZNF706, NUTF2, RAB40C, RMDN2, CDS1, NOL4, ANP32B, SAXO1, APBA3, JPH4, AMFR, SERPINE2, MUC7, PALS1, GABRA5, AGRN, LRRTM4, KPNA4, SBNO2, LPIN1, HDAC9, ZNF256, STKLD1, CAMK2A, XKR7, SLC10A2, BAG6, STOML3, STATH, MTRES1, SOWAHB, PTTG1IP, UBE2I, ADPGK, GCNT3, IRF2BPL, CFAP65, TJAP1, ZNF559, ALMS1, SLC8B1, SCARB2, UBE2Q2, CLN3, PIM3, ZNF248, SCNN1D, POU2AF2, GLB1L3, SNAP23, FGFR2, APTX, SPECC1L, FIZ1, TRMT10B, SRRM1, CARMIL2, MTCL1, LZTFL1, IL33R, NAP1L4, SCAMP3, ZNF438, TMPO, BACH1, TBC1D7, ZBTB7C, AP3B1, CEP41, SULT1B1, RBM25, CCDC92, BRSK1, KCNN2, OR1L8, SPON2, LRFN2, HIVEP1, TMEM200A, EFHD2, RPL27A, ADAM32, PRR11, VSNL1, RAB2A, EFHC1, MYO3A, MB, CIMAP1D, RPS6, CAPNS1, USP37, CAST, FZR1, OSBPL5, SLC14A1, KLHL21, MRPL48, SGK1, LHX3, EPOP, TMEM123, ARL14EP, DNAAF5, HAPSTR1, LRRC38, TIPE3, MTA3, ECHDC3, C1orf146, PCDH10, DIABLO, ACTR2, CALHM2, FADS3, BMPR1A, ZNF177, VAT1, AMZ2, PSEN2, AQP4, CHRNB3, EIF5, ARPC1B, TAS2R8, TMEM250, USH2A, PPP1R3D, ELOVL6, CSNK1G2, COP1, ICA1L, PPDPFL, IL12RB1, ZNF644, ZNF571, RHOB, MAL2, PLEKHG3, LIPA, CIMIP6, LGALS8, ZNF570, TMEM235, EP300, RPS6KA5, KIRREL1, PSG11, PSME3IP1, SEC24D, ELAVL1, IQCJ-SCHIP1, CCDC83, CORO1A, TNFRSF11B, OXSR1, ZMYND8, KCNAB2, ELFN2, POC1B, ALDOA, STAMBPL1, CHRM2, OR10A6, HGD, TAF10, MTUS2, NCAPD2, MRPS9, THYN1, ADRA2A, PRKCD, CAPN7, SIMC1, CCDC117, TSPAN4, SLC39A12, LTBP1, SDHAF3, AKAP10, GLRB, VTN, APOL1, SLC26A7, KNTC1, DMRTA2, RUFY4, CCNB2, ZNF841, CAMK2D, DECR1, ZRANB3, TCN2, CHLSN, CALN1, SRP54, PRR13, CDC42BPB, ERI3, LSM8, SPRED1, NR4A2, SOCS2, DCAKD, ROGDI, ZNF529, DAXX, CRYM, ZER1, ZNF334, IL19, LRFN5, POLI, BRD2, FUBP3
Column: mmc2.xlsx-S1_2_All_Anotated_Mutations-SYMBOL

Genes (1062): NSD2, EVL, PLCL2, MOB3C, NCAPD2, RAP2B, ACSL1, MKRN1, SCAND1, GNA13, ALPK3, ABAT, TTLL12, GPR63, P2RY12, CAMKK1, GM2A, OTULIN, CLIP3, KLHL26, ING5, FBXL17, AP3B1, BEST3, LAG3, ZNF724, UTS2B, DNAJB11, BANF1, BRSK1, TPP1, IKZF3, LGALS8, TGIF2, ANO4, ISL1, HDAC11, LNX1, RPSA, TMPO, MATR3, ZNF841, DNASE1, AQP4, TRAP1, CAPN12, CD27, ATM, LTBP2, CHRM2, NFATC4, DNAJB5, GLRX2, THSD7B, CEP68, RMDN2, PLSCR3, GABRA5, ABHD14A, LRRTM4, SCAF11, AGRN, ACYP2, CHLSN, MYO5C, TSTD2, BAZ2B, TMEM183A, CHRNB4, LRRC51, TCN2, AJAP1, ANO2, DCPH1, CECR2, KAT6A, EIF5, HHAT, ITSN2, NUDT4, GLB1L3, AS3MT, ROGDI, ZNF503, CLDN23, BTNL9, SLFNL1, RAB30, ADM2, CYFIP2, TRNT1, DHX37, FGGY, RNPC3, TCF7L2, PRR13, SRPK1, TRMT10B, BHLHE22, VSX2, DIAPH1, TIRAP, EBF2, NFIB, STK11, WRAP53, TAOK3, VWC2, MLIP, KCNJ16, CFAP69, AHSP, NR4A2, SEMA4D, ADGRE3, SYT5, RAPGEF5, ZNF432, ERMP1, CSDC2, PDE3B, COL10A1, CYP26A1, HRCT1, POLR3C, LRRC4C, PPM1D, GET3, LRMDA, EFNB2, ATP5F1A, MAVS, MKNK2, YPEL4, DDX19B, SLC35H1, BDKRB2, A1CF, SLC25A29, WDR20, CALHM2, PTPRM, GHRHR, WDR46, ZER1, HADH, CEP41, CAPNS1, SRP54, PTGES3, PFN2, SLC27A6, BIRC2, NECAP1, HOMER3, AKAP10, PHAX, KPNA2, RBM17, ADAM32, MRPL18, LZTFL1, CIMIP6, ELAVL1, PDE4B, PJVK, TMEM128, EML1, PSKH1, CDS1, DYNC2H1, ERVFRD-1, SNAP23, PPP1CC, CHPF, ZNF687, BAG6, ITGA5, ZNF571, ZP3, OXR1, SMIM5, NECAB1, TMEM132D, BCL11A, TMEM123, FBXO9, ALDOC, CAPN7, ARPC1B, KDM5B, SPAAR, SLC10A2, SPMAP2, MCCC1, ZNF256, WDR59, KLF13, SYTL2, GPX3, PPP1R9A, SCGB2B2, OR2B11, ISLR2, PTPRE, KIRREL3, NOS1, ZBED4, MCM7, RAB40C, ATP6V1C2, KLHL8, ADAMTSL4, EEF2, EPB41L1, RAB2A, GPAT4, ZFP36L1, VSNL1, USP37, SIMC1, MNS1, USP48, STING1, PTCH1, CUL4A, TFEB, CETN3, CNR1, LEUTX, FLAD1, PSG11, ANP32E, ETS2, MDGA1, SLC6A4, MYBPC1, EPS8, KNTC1, PIAS2, CCDC117, NAT1, ZNF706, INTS13, ATXN2, ZMYND8, ACACB, KLHL21, TSC22D2, ZNF248, ALDOA, PIM3, MYO9B, RHBDD1, RPL18A, CDH20, C12orf57, TRPS1, HDAC4, C8orf34, HSP90B1, POPDC3, CMIP, IGF1R, IL19, NAALAD2, LGALS3BP, CHRNA3, DMTF1, SYNE1, COL12A1, USH2A, POC1B, GSTM4, SLC16A7, RPL37A, TCF4, PYHIN1, UBE2G1, ITGAL, SLC39A12, SPATS2L, PRLHR, ADGRG1, SH3BP4, EOGT, PRPF18, ELFN2, CDIPT, MATK, KCNJ15, ZNF559, UBE2S, CACYBP, CHST4, SRRM1, AMZ2, PRR33, APBA3, CLEC3B, CDC42BPB, SASH1, ASPM, WDR1, CCDC80, GSDMD, GTF2A2, TMEM14C, TRIM3, TLCD3A, STRA6, GRWD1, ZNF644, TFG, ANKS1B, SERPINE2, RPS6, SCYL1, ALG12, ZNF177, CPSF6, ZNF146, USP2, ITGB1, PROS1, ZNF677, TMEM205, MSH2, CFAP65, TNFRSF11B, PCDH10, LNX2, LSM6, WDR55, KLK10, MAZ, EFHD2, GNAO1, TRA2A, ARMC8, SLC6A1, EIF4A2, CDON, SSX2IP, KMT2E, LENG8, RHOB, NAPRT, RSPO1, NEIL2, RGS5, FGFR2, FADS3, CIMAP1D, HSPA8, SLC2A14, CCDC112, AMIGO2, HS3ST5, RGS19, SLC14A1, TRIM5, ZNF366, ECSIT, SMC5, UGDH, ECHDC3, USP25, FAM3C, TMEM63C, KRAS, OR4D10, PTTG1IP, EIF4G3, FCER2, THRA, ZNF585A, RIGI, UBTF, FBLL1, NUP93, CENPE, DECR1, RBM47, ZFPM2, ADRA2A, ZNF570, GLIS2, EGFL7, RBBP8, NR2E3, ETV3, SAXO1, SERINC2, AARS1, SBNO2, SH2D3C, TYSND1, TMEM235, ATP1A1, SSRP1, NDUFA9, KPNA4, MEPCE, CYTH1, COP1, TPD52L3, VCPKMT, NUTF2, MPP7, SLC25A17, KLHL2, BPIFC, KCNJ12, DSC2, AUTS2, DNAJB13, STK25, RPS10, TMEM250, ZNF438, CASP4, SLC38A10, SNX5, SOX4, TOLLIP, OLIG2, VTN, KIRREL1, DTNA, NFS1, TCF20, ZSCAN23, RCHY1, FBXO46, RBFOX1, OR1L8, TBC1D5, SOWAHB, ERCC1, SLC25A19, ADTRP, STAMBPL1, ZP2, RARA, APEH, SRA1, TAFA2, ACTC1, TCF21, TXNL1, ZNF433, MYZAP, MCM9, ZBTB7C, STOML3, THYN1, PRDM6, ZNF200, KRTAP5-1, CCDC14, MAP1LC3B, HSPB8, FUBP3, C6orf89, CRHR2, SPECC1L, POGLUT3, CALN1, FYCO1, MIS18BP1, RPS6KA1, TMEM64, SDHAF3, CYP26B1, UTP18, VDAC2, ST8SIA2, PCCA, CEP112, DHRS9, SOAT1, APOC4, SAR1B, MRPS9, PLXNA4, PPDPFL, CFAP20DC, CHST5, ALMS1, GAB1, OR7C1, TRIM2, FAM90A1, USP36, CLN3, MCM4, GLRB, SPRED2, MTUS2, MPDZ, RAPGEF2, DNAH9, SLC52A1, NDUFA7, CRYZ, IL2RA, KPNA3, DNAJC7, PIGF, EPB41L2, ARID1B, TAPBPL, NAPEPLD, UBE2K, VAMP1, PLEKHG3, P2RX6, TPM4, WDR74, SNRPN, STK36, PEX5L, SLC26A2, LPIN1, QRICH1, COPZ1, CXCR6, CLDN4, IL33R, CAMK2D, DYNC1LI2, PPP1R12B, RASEF, IL7R, TAF10, DMRTA2, APOL1, CCNB2, LIPA, SEC24D, POU2AF2, BFAR, MB, POLE2, ADPGK, PIK3R1, BTNL8, ACER3, SLITRK3, PPP2R2B, GULP1, MED7, NINJ2, ZNF747, NRBP1, ZFAND4, IRX3, FEV, NKD1, GHRL, DHX58, CIBAR1, RPL27A, CANX, VPS36, GABRA1, SSUH2, NRG1, SIRT1, BRD2, RSBN1L, CRISPLD2, CHMP2A, CDH5, GPBP1, HGD, DRC12, HSD17B2, CTBP1, SEPTIN12, VIPR2, MTCL1, TMEM165, PUSL1, RHOBTB3, HIVEP1, BMPR1A, LHX3, CHST11, SMARCA4, INIP, ANKRD11, SLC26A7, GMEB2, ENDOV, ARRB2, TXNDC16, ZBTB20, IFI35, CHSY3, CFL1, ACVR1, CERS4, PLAGL1, CBFA2T2, SLCO1A2, VWCE, FBXL19, OXSR1, HPS4, SLC3A2, CARMIL2, OR52A1, TRPV3, LOC122394732, POLI, SCNN1D, HOXC11, HDAC9, RNF43, ZNF26, EPAS1, CLCA2, CREBRF, ANXA2, SCAMP3, KCNAB2, CIB2, ZNF821, SLC16A14, MRFAP1, CRYM, CYYR1, IL15, DLG2, ADAMTSL1, SP1, CCDC83, ESRRA, ADAMTS3, MUC7, ZNF558, DNAAF5, PLEKHO1, DAXX, ZNF32, ESCO1, LRFN2, HSPA5, VEZF1, HOXB4, SNX33, POLD3, PCK1, ZNF800, SRD5A3, SLC22A7, CCAR2, PALS1, EPOP, N4BP1, MSH6, TAOK2, MRPL48, MLXIP, UBE2M, G3BP2, NPY, ASCL5, STYX, CTSB, PLCL1, ATP6V1A, SATB1, SULT1B1, C1QTNF1, COBL, PPP1R15B, CSDE1, ARL10, MAD1L1, DNAJB8, MFSD6, CORO1A, SIDT2, ZRANB3, FBRS, FEM1B, OR10A6, TIGD2, ZNF672, PRKCG, PPP1R9B, EEA1, SRM, MIB2, BOLL, MFAP5, MLPH, LONP1, ANKHD1, DDB2, FRS3, SEC11A, DOCK5, LINGO1, RDH10, RAB5A, OR2J1, NRXN3, HYAL2, MAP3K11, IFI27, N4BP3, S100A2, PSMG4, SMIM32, BRSK2, SLC41A3, DRD1, GRIK4, CKAP2, ABCG4, PRMT2, BACH1, TLX1, BMP10, AMFR, IQCJ-SCHIP1, H3-3B, SAMD4B, SIPA1L1, SOBP, PPP1CB, MRM1, PDZRN3, RDH13, PRKAR1A, PTPRJ, TEX9, TYR, DIABLO, IARS1, CADPS, UBE2Q2, KIAA0319L, VAT1, SLC19A2, LRRC38, TMEM200A, UNC79, SLC35A4, LRRC2, SLC38A2, TOP1, ANP32B, PHLDA1, MAP2K5, NUFIP1, POR, CPA4, CEP57, TAF4B, NRXN1, SOCS2, POLE4, MAP2, MAN1A2, CTSF, RHOA, ARAP1, GFI1B, RBM38, BBS2, ZNF267, ENSA, CRYZL1, TCFL5, TGM2, CHD1, WIPI2, SEPHS2, MYOCOS, IMPDH2, ZNF311, HRH2, COL13A1, RNF19A, P2RY2, DDR1, HACD3, EXTL2, TUBA1B, KRT8, JPH4, LTBP1, EIF4ENIF1, ZFYVE9, FBN3, SCNN1A, ITGB8, FGF19, INTS11, CCR4, HPR, GSE1, VANGL1, ARL14EP, ACTRT3, HECTD2, DNAJC28, UBE2C, ABI3BP, IMPA1, EIF4A3, RANBP3L, IK, SERPINB6, ERO1A, RAI1, PLK5, PSMD2, NPY1R, KCTD3, NR5A2, INPP5E, BNC2, TGIF1, ECT2, NAP1L4, SLC4A3, TMEM106B, RPN1, ELOA, ACTR2, GTF2E1, FIZ1, FBXO42, TIPE3, C6, MEF2C, ZSWIM8, RIMKLB, FZR1, ROBO3, RNF6, TRIM56, GCNT3, DBP, STATH, BNIP2, KCNN2, SCAPER, CNTN2, GNG7, SLC8B1, ARHGEF7, LRRC8D, PBRM1, KLRD1, PIK3AP1, ZNF514, NAA40, GATA6, GCH1, NUP43, STX4, MAL2, MMP25, EFHC1, AMDHD1, GTF2F1, HDGFL2, SLFN5, NFKBID, SLC29A2, POGK, SLC31A2, ATP8B1, ADCY7, RUFY4, ANK3, DNAH14, KITLG, DCAKD, TAF1B, RPL17, SYT16, VGLL4, ARVCF, PHF5A, PLEKHF2, ELOVL6, CALD1, TMEM243, OR10H1, MTRES1, LSM8, UBE2D2, PLEKHA3, OSBPL5, RPS6KA5, XKR7, TRMU, STXBP6, LTB4R, COMT, ICA1L, NOL4, PLEKHB2, ZFP36, NBR1, TAS2R8, UBE2I, RSPH3, NIN, CHRNB3, SLC8A1, CAMK2A, RBM25, DNAJB6, ZMYND11, PAXBP1, SETD2, PSME3IP1, ZNF334, CITED2, PPP1R3D, PTPN3, CCN6, PALS2, PRKCD, ALDH3B2, TBCEL, DOK4, TENT4A, TXNRD2, PPFIA4, UBE2L6, RGMB, SGK1, RNASET2, ANXA6, ERI3, LRRC8E, RIPOR3, SOHLH2, PRR11, KLF3, LSP1, LEKR1, ZBTB4, DDB1, HTR4, ZSCAN30, PRKAR2A, SCOC, JADE2, BTG3, EFNA4-EFNA3, NPC1, TMOD3, RBMXL2, RASGEF1A, EP300, LEF1, LRFN5, PDE7A, MYADM, PSEN2, SNRNP40, NADSYN1, FAM107A, ATXN7, CXXC5, TMED3, MTFR1L, LDLRAD4, TRMO, GRINA, S1PR2, CNOT4, UBE2L5, GPC1, PPP1R12A, RDX, SYNPO, AXDND1, PRR5, JAGN1, SLFN12L, C1orf146, SRRM2, STKLD1, IRF6, MYG1, CSNK1G2, TRABD2A, SYMPK, HSD17B13, FASTKD5, MTA3, HSPBP1, RNF34, NPM2, CCDC92, MRPL34, ACAD11, RAD21, MOCS2, SLC38A4, COA1, G3BP1, LZTS2, RPP14, MYO3A, CTNNA2, NWD1, CLRN2, ZNF529, NFKB1, WDR45B, ATXN7L3, SPRED1, IRF2BPL, BUD31, SLC2A11, LCP1, KIF6, DCLK2, CUL3, APTX, RETREG2, OOSP2, IL12RB1, NDST4, GJC1, NTN5, EPHX2, NAV1, TJAP1, AGPAT3, HINFP, ABCB9, CXCR5, ZDHHC21, NDRG2, SPON2, SCARB2, TOM1L1, DCLRE1C, TMEM200C, RAB6B, CCNY, TIMM10, GABRB3, HAPSTR1, TSPAN4, EDNRB, PAX9, LONRF1
Column: mmc2.xlsx-S1_2_All_Anotated_Mutations-Gene

Genes (923): LTB4R, TRMU, ZNF571, GABRB3, CDH20, GRWD1, GHRL, BFAR, WDR55, CLDN23, ERCC1, SAXO1, RPN1, CNTN2, UBE2K, CEP68, TCF20, EPB41L2, TBCEL, CHPF, GLIS2, ZNF267, UBE2I, LRRC2, DDX19B, ECHDC3, AMIGO2, COBL, KMT2E, RAB5A, ACVR1, RIGI, APEH, RPL37A, INIP, NCAPD2, SLC27A6, SNRNP40, CUL3, TSC22D2, BRSK2, SLC8B1, ELOVL6, ZNF200, CRYZ, DDB1, SCGB2B2, ADGRG1, ZP2, SEC11A, LZTFL1, TRIM2, MSH6, CYP26B1, VPS36, EFNA4-EFNA3, ABCB9, SRA1, FGFR2, PPP1R15B, KCNJ16, MTFR1L, CTSF, CARMIL2, SLC4A3, PLEKHG3, HDAC11, TMEM123, EPAS1, NIN, PDE4B, KCNN2, ZNF672, SLC31A2, CXXC5, CDS1, N4BP1, CRHR2, SYTL2, NKD1, BEST3, IMPDH2, BMP10, NAT1, SLC39A12, ZNF724, CCN6, BANF1, RAB6B, CDON, DNAJC7, CFL1, EIF4A3, GABRA5, MCM9, SDHAF3, NADSYN1, SRP54, CNOT4, DNAJC28, SEC24D, MLIP, RBBP8, ABCG4, HGD, CENPE, ROBO3, ZNF32, BCL11A, BHLHE22, SLC35H1, RASEF, JPH4, MAP2K5, BDKRB2, OTULIN, COL10A1, LRFN2, NRXN3, FBXO9, CLIP3, UBE2M, WDR74, SERPINE2, GSE1, TIPE3, MAL2, ZNF747, FBXL19, SATB1, IRX3, MAP3K11, IL2RA, HAPSTR1, TEX9, EFNB2, PDE7A, NTN5, DCAKD, SYNPO, AARS1, SCYL1, P2RY2, VGLL4, PPDPFL, HDGFL2, TMEM64, PPP1CB, EPOP, TUBA1B, CLN3, MPP7, CACYBP, ATP5F1A, WDR59, ENDOV, USP36, DCLRE1C, SLC38A10, ALDOC, ZFP36L1, FAM90A1, SBNO2, POGLUT3, UBE2D2, MRPS9, CSNK1G2, IL12RB1, SMIM5, PRLHR, AGRN, SCAPER, ITGB1, ALPK3, TPM4, MRPL18, STOML3, TMOD3, INPP5E, EML1, ACACB, ZNF26, CRYZL1, OXSR1, ATP1A1, NUDT4, MLPH, SLC14A1, SPRED1, WDR20, ZNF687, RSPH3, MTCL1, SYT5, LONP1, C1QTNF1, LZTS2, ABHD14A, TCN2, BBS2, SYT16, CHRNA3, SLC16A7, TRMT10B, DNAJB5, OR4D10, PTPN3, PALS2, AGPAT3, TENT4A, RPL27A, CTNNA2, PLCL2, ARL10, CFAP69, USP25, SLC26A7, ALG12, UBE2Q2, TIRAP, SLC29A2, POLE2, ANXA2, TCFL5, GM2A, ERMP1, POGK, RUFY4, ACSL1, CKAP2, TRPS1, SLC19A2, PLEKHA3, KPNA3, SIPA1L1, FBXO42, FBRS, GTF2E1, HSPBP1, PBRM1, ZNF177, GLRX2, MTA3, TLX1, MNS1, DMTF1, ZBED4, MYO9B, SIDT2, PPP1R9B, SEMA4D, PLAGL1, MDGA1, ZBTB7C, ATP6V1A, ABI3BP, RAPGEF5, FEM1B, RNF43, BRD2, USP48, RPS6KA1, LEF1, RNF19A, CALHM2, PRKCD, LTBP2, EEA1, KRAS, OR52A1, DECR1, CMIP, TXNRD2, COL13A1, USH2A, HADH, CALD1, MKNK2, ITSN2, OOSP2, BTNL8, HOXB4, POLD3, CDC42BPB, TMEM63C, MYO5C, LENG8, CAMK2A, HRCT1, PPP1R12A, MATK, CERS4, EXTL2, PSG11, S1PR2, ZNF821, PLXNA4, TMEM250, VIPR2, CPSF6, SLC8A1, ELOA, WDR1, TMEM132D, SNX5, ARHGEF7, KCNJ15, STK25, RBFOX1, LCP1, CUL4A, TMEM183A, PLEKHF2, FBN3, NAALAD2, BAZ2B, TBC1D5, PSME3IP1, SLC41A3, TRIM5, MPDZ, FUBP3, SEPTIN12, RHOA, CASP4, ZFYVE9, PPFIA4, BRSK1, TRAP1, ATP8B1, DTNA, ARPC1B, EGFL7, SLC6A1, CFAP20DC, KDM5B, AXDND1, SOWAHB, MYG1, ZNF514, FZR1, RAD21, GET3, IGF1R, PPP1R3D, MRFAP1, RAB2A, COA1, MAZ, PSEN2, CCR4, FGGY, PTTG1IP, OR7C1, CITED2, NAV1, ZNF146, C6, RCHY1, GPX3, CNR1, ANKRD11, HPR, RDH10, SCOC, ZDHHC21, APTX, PJVK, CRYM, ATP6V1C2, SRM, MYZAP, CHST4, RAP2B, TAS2R8, COL12A1, TOP1, CAPN12, CHST11, EVL, AMFR, ECSIT, RPP14, GLB1L3, SLC10A2, KPNA2, APBA3, ACTRT3, GMEB2, PCCA, C12orf57, PLEKHB2, SPRED2, ITGAL, TMEM106B, SCAND1, ATM, SPATS2L, EOGT, PSMD2, SPAAR, RPL18A, HINFP, STK11, ADAM32, LIPA, ETV3, DNASE1, SH3BP4, AUTS2, HOMER3, SMARCA4, GFI1B, BAG6, IL33R, GTF2A2, MFAP5, NOL4, WRAP53, SLFNL1, PPP2R2B, NAPRT, CHRNB3, ELFN2, HSPA8, KLK10, PRPF18, ACER3, CEP57, VWCE, KLF3, SOCS2, SLCO1A2, UBE2C, LAG3, CSDE1, GTF2F1, KITLG, A1CF, LRRC38, RPS6KA5, CXCR6, THSD7B, RBMXL2, CREBRF, TIGD2, KCNJ12, CAMKK1, KLHL8, LRRC8D, DHX37, CCNY, STXBP6, UBE2S, RNASET2, LEUTX, EPHX2, EIF5, MYOCOS, SLC25A19, SEPHS2, PRKAR2A, RPS6, PALS1, ECT2, FLAD1, SOHLH2, RNF34, ADPGK, PLK5, MB, UNC79, HSP90B1, ADAMTSL1, ISL1, CIMIP6, LPIN1, ZFAND4, NECAP1, ARID1B, PRR5, ZFPM2, NFS1, MMP25, TRMO, LONRF1, NBR1, CHMP2A, IRF6, PTPRM, MRM1, UGDH, ZNF433, CYYR1, SLC38A4, NINJ2, ADTRP, PDE3B, NAP1L4, CDH5, ARMC8, HPS4, AP3B1, PHF5A, CCDC112, MTRES1, ATXN7L3, PLEKHO1, ICA1L, PPM1D, TMEM235, BIRC2, TGIF2, GNA13, MRPL48, PRR11, MUC7, SYNE1, PYHIN1, NUP93, ERVFRD-1, HSPB8, MYADM, IK, NUP43, COPZ1, GPAT4, HSD17B13, ZNF644, CTSB, SPECC1L, CDIPT, LINGO1, TAF1B, ADGRE3, CHRM2, ANKS1B, CEP41, NOS1, PIK3AP1, CLRN2, MFSD6, DDB2, MAP2, RBM17, GSTM4, DOK4, DCLK2, PRMT2, PHAX, KLHL26, FAM107A, GRIK4, COP1, ERI3, TRNT1, VWC2, THYN1, RGS5, MOCS2, HSD17B2, FCER2, DYNC2H1, SLC16A14, NR5A2, MLXIP, HHAT, SLFN12L, RANBP3L, CIMAP1D, SLC26A2, P2RY12, HDAC4, LGALS8, KLHL2, DNAH14, ZNF366, DAXX, TCF21, NFIB, SIRT1, ITGA5, PPP1R12B, TAOK3, VEZF1, LRRC4C, SLFN5, KLRD1, PCDH10, SASH1, KCNAB2, CHSY3, MAD1L1, ENSA, UBTF, CIBAR1, TSPAN4, HYAL2, TAFA2, PAXBP1, TJAP1, MYO3A, WIPI2, SNX33, HOXC11, LOC122394732, ADCY7, ZNF570, SLC2A14, TGIF1, HSPA5, RSPO1, MIB2, NRBP1, NAPEPLD, ANP32E, TMEM205, BACH1, SMIM32, TYR, KIRREL3, ZBTB20, MED7, WDR46, GJC1, C1orf146, RAB30, CCDC83, SOX4, KRT8, RPL17, ARAP1, SOBP, DRC12, DIAPH1, SMC5, ZNF438, ALDH3B2, DMRTA2, ZNF311, WDR45B, MIS18BP1, CD27, DDR1, ANO2, KAT6A, SIMC1, INTS11, GAB1, CHST5, IFI35, TMPO, GABRA1, CCDC14, POLI, FEV, ZNF559, ATXN7, NSD2, CYTH1, STK36, LNX1, NAA40, NWD1, GULP1, EIF4G3, HTR4, ZNF706, RIMKLB, CORO1A, FIZ1, FGF19, ZMYND11, AS3MT, ST8SIA2, KNTC1, NFKBID, GSDMD, UTP18, IL7R, ELAVL1, SLC25A29, SGK1, RIPOR3, ZNF677, OR2B11, VANGL1, CETN3, SCNN1A, CADPS, MOB3C, USP2, ACYP2, STATH, GPBP1, DNAJB8, GPR63, LRMDA, ZMYND8, SLC35A4, QRICH1, DYNC1LI2, ISLR2, LEKR1, TXNDC16, YPEL4, CBFA2T2, DBP, SLC22A7, TMED3, G3BP2, PDZRN3, PEX5L, CHD1, SAR1B, CRISPLD2, CXCR5, LRRC8E, NFKB1, DNAH9, PSMG4, ZNF585A, POLE4, NR2E3, PRKCG, PIAS2, GNG7, ESRRA, ZNF841, ZNF503, BNC2, NFATC4, TAOK2, SLC6A4, PCK1, CYFIP2, NPM2, GCH1, GCNT3, SPON2, MEF2C, TPP1, TAPBPL, NDUFA7, RAI1, RPSA, RSBN1L, NEIL2, ACAD11, ARRB2, NRXN1, IRF2BPL, PHLDA1, BMPR1A, ATXN2, DLG2, SRRM2, NUFIP1, AHSP, POC1B, BTG3, SLC25A17, CALN1, EIF4A2, LSP1, PRR13, EBF2, SLC3A2, RHOB, BTNL9, ITGB8, STX4, NPC1, MSH2, CAMK2D, TAF4B, CYP26A1, LNX2, CCDC92, HECTD2, AKAP10, TPD52L3, EFHC1, ESCO1, ZFP36, TRPV3, RBM38, LTBP1, TFEB, SNRPN, RARA, ANKHD1, ADAMTSL4, KIF6, CCDC80, LGALS3BP, CLDN4, C8orf34, DNAJB6, SLC38A2, SYMPK, SAMD4B, ZNF248, GATA6, LHX3, VAMP1, PRR33, IFI27, EFHD2, LRRTM4, LSM6, NRG1, RASGEF1A, MYBPC1, NDUFA9, SCAF11, VSX2, TRIM3, ARL14EP, OSBPL5, POU2AF2, ZSCAN30, CANX, PTPRJ, UBE2L5, AJAP1, DSC2, ZNF432, MATR3, PTPRE, ZNF529, TOLLIP, MRPL34, RAB40C, KLF13, HDAC9, ADRA2A, ALMS1, OR1L8, ZNF800, GHRHR, RNF6, PPP1CC, VCPKMT, HS3ST5, PLSCR3, GRINA, KIAA0319L, SP1, TRIM56, N4BP3, CCNB2, GLRB, APOC4, HRH2, LSM8, MCM4, FASTKD5, TMEM14C, MAP1LC3B, FAM3C, DHX58, TMEM200C, CHRNB4, TFG, SETD2, CAPN7, HACD3, TXNL1, TAF10, VDAC2, ADAMTS3, STRA6, ERO1A, EEF2, ZBTB4, VTN, AMDHD1, AQP4, CIB2, OR10H1, SNAP23, UTS2B, KRTAP5-1, RETREG2, GPC1, RNPC3, CLEC3B, MEPCE, ZSCAN23, C6orf89, TMEM165, ANXA6, ZRANB3, PRDM6, SLITRK3, RDX, RBM47, RDH13, TLCD3A, TSTD2, MAN1A2, XKR7, LRFN5, SPMAP2, RMDN2, MCCC1, IL15, FBXO46, TMEM128, KLHL21, CEP112, MKRN1, EDNRB, HIVEP1, NPY1R, NR4A2, LRRC51, RAPGEF2, TCF4, TMEM243, POLR3C, DNAAF5
Column: mmc2.xlsx-S1_3_MPRA_Library_Variants-Gene

Paper: PMC12859497 (part 1 of 2)
